Paper: PMC10693099
Source: Rummagene, which extracts columns of genes from supplementary tables. Genes are given as human symbols even where the study used another organism, and not in the table's order.

Column: 12903_2023_Article_3600.nxml--Gene_Name
Caption: standard Pearson’s correlation coefficient > 0.85 (cor.weighted > |0.50| and cor.standard > |0.40|). Table **1**  The hub genes in the magenta module ranked by weighted correlationMT3HOXA9RXFP4WFDC10BC11orf86
Genes (5): HOXA9 C11orf86 WFDC10B RXFP4 MT3
